Gene lists read by software from the paper's tables and supplementary files (Rummagene). Names were converted to human gene symbols, whatever the organism studied; row order is not kept.

Genes (343): ABCD2, ACSM3, ACSS2, ADAMTS16, ADARB1, ADCY3, ADRA2A, ALDOC, AMMECR1, ANGPT2, ANKRD55, ANO2, APOL2, APOLD1, ARID5B, ARL4A, ASCC3, ASPH, ATP1B1, ATXN7L2, B3GALNT2, BAG4, BBS2, BCL11A, BEX2, BEX3, BMP8B, BTBD6, CACNA1B, CACNG7, CARD9, CAST, CATSPERT, CBX5, CC2D2A, CCDC7, CCNA1, CCND2, CCR10, CD99L2, CDH7, CDH8, CDHR1, CDON, CEACAM21, CELF5, CHN2, CHRNA5, CHURC1, CILP2, CKAP2, CKB, CLOCK, CNN2, CNOT9, CNPY1, CNR1, COPS7A, CPLX1, CPT1A, CRABP2, CRIM1, CRLF2, CSRP1, CTHRC1, CTNNA1, CTXN3, CYGB, CYP27C1, DBNDD1, DCBLD1, DECR1, DES, DHCR7, DMD, DNPEP, DPH3, DRD2, DSC2, DUSP10, ECEL1, EEF1AKMT4-ECE2, EHHADH, EPHB1, EPN1, ERV3-1, ESRRG, EXT1, EYA3, EYS, EZR, F8A1, FAAH, FAN1, FANCE, FAT2, FAT4, FBLN1, FDPS, FERRY3, FGFR1, FOXI3, FREM1, FUT9, FZD1, GAL, GNAI1, GOLGA6L9, GRIK3, GSG1L, HEPH, HHIPL2, HOOK1, HPX, HSD11B2, HSPA1A, HSPA1L, HSPA4L, HSPB1, HSPE1-MOB4, HYDIN, IER3, IFI6, IFT27, IGHMBP2, IL1RAPL1, IMPDH1, INSIG1, IPCEF1, IPMK, IPO4, IQSEC2, IRAK1BP1, IRS4, IRX1, ITPRIP, KCNH3, KCNS3, KIAA0319, KIAA1549L, KIF21B, KIT, KLHL25, KLHL5, KRT222, LAMA2, LDHA, LGALS3BP, LIPA, LPAR2, LPIN3, LRRTM2, LUZP2, LYRM2, MAGEE2, MAGI2, MAN2A1, MAOA, MAP1B, MAP4K3, MAP6D1, MAPKAPK3, MEIS1, MID2, MIOS, MMACHC, MNMIP1, MORF4L2, MPP3, MSL3, MT-CO1, MT-CO3, MT-ND3, MT1X, MVD, MYC, MYOD1, NAGK, NANS, NEB, NECAB2, NEO1, NEUROD4, NHLH2, NHLRC1, NKAIN4, NLGN4X, NOC4L, NOL9, NOTCH1, NOVA1, NPC1, NR6A1, NT5E, NXN, NXPH2, ONECUT1, OTULIN, PALM3, PAPSS2, PBX2, PCDH19, PCDHA2, PCDHAC1, PCDHB2, PCDHGB7, PCP4, PCYT2, PDE4D, PDGFC, PDS5B, PHF6, PIDD1, PIEZO2, PIK3R1, PIP4K2A, PIP4P1, PIRT, PIWIL2, PJA2, PLCXD1, PLEKHB1, PLXNC1, PNRC2, POLE, POLN, POU2F2, POU3F2, PPP1R14B, PPP2R3A, PRIMA1, PRKAR1B, PRODH, PROS1, PRSS53, PRUNE2, PSMC3, PTCH2, PYROXD2, RAB11FIP2, RAB11FIP4, RAB33A, RAB9A, RAD51C, RALGPS1, RAP1GAP, RBFOX1, RBMX, RBMX2, REM2, RGMA, RGS4, RGS8, RHBDD1, RHPN2, RINL, RND2, ROBO1, ROBO2, RORA, RPL13, RTL8C, RTTN, SALL1, SCARF2, SCML1, SCN7A, SDC3, SEMA6B, SEMA6D, SERPINB6, SIRPB2, SKAP2, SKIC2, SLC10A4, SLC16A14, SLC16A2, SLC16A3, SLC17A6, SLC25A30, SLC25A51, SLC43A1, SLC43A3, SLC9A9, SLCO4C1, SMN1, SPART, SPHKAP, SPMIP4, SPOCK2, SRGAP2B, STAG2, STAT6, STRN4, STXBP5L, SYMPK, TAPBPL, TAX1BP3, TBL1X, TCEAL6, TEAD1, TLX3, TMEM121, TMEM129, TMEM201, TOX2, TP73, TRHDE, TRPC4, TTC12, U2AF1, UAP1L1, UBE2QL1, USP6, UTP23, VAT1L, VIM, VSNL1, VWC2L, WASHC2A, WDR76, WEE1, XPR1, YES1, ZBTB7C, ZBTB8B, ZC3HAV1, ZCCHC12, ZEB2, ZFHX2, ZFHX4, ZFP28, ZIC1, ZNF117, ZNF138, ZNF273, ZNF358, ZNF429, ZNF440, ZNF471, ZNF584, ZNF667, ZNF875
Column: elife-103328-supp6.xlsx-Supp_File_6-Unnamed_18

Genes (93): ACSM3, ACSS2, ADAMTS16, ADARB1, ALDOC, AMMECR1, APOLD1, ARL4A, B3GALNT2, BEX2, BEX3, BTBD6, CAST, CATSPERT, CCDC7, CDHR1, CDON, CILP2, CNPY1, CTXN3, CYGB, DNPEP, ECEL1, EYA3, F8A1, FAAH, FANCE, FAT4, FBLN1, FDPS, HHIPL2, HPX, HSPB1, HSPE1-MOB4, HYDIN, IER3, IFI6, IGHMBP2, INSIG1, IRAK1BP1, LAMA2, LGALS3BP, LPAR2, LYRM2, MAN2A1, MAP6D1, MAPKAPK3, MID2, MMACHC, MNMIP1, MORF4L2, MPP3, MSL3, MT-CO3, NECAB2, NOL9, NXPH2, PAPSS2, PCDHA2, PHF6, PIWIL2, PLCXD1, PLXNC1, PNRC2, PRIMA1, PRKAR1B, PTCH2, PYROXD2, RAB11FIP4, RAB33A, RALGPS1, RBFOX1, RGS4, RHPN2, RTTN, SCML1, SERPINB6, SIRPB2, SLC16A3, SLC25A51, SMN1, SPART, SPHKAP, TAPBPL, TMEM121, TMEM201, U2AF1, VAT1L, ZFHX4, ZIC1, ZNF358, ZNF429, ZNF584
Column: elife-103328-supp7.xlsx-Supp_File_7-Supplementary_File_7_List_of_103_DEGs_normalized_in_both_Q6EMC10_HET_and_EMC10_HOM_lines_used_for_PPI_konnect2prot_network_analysis

Paper: PMC12113277
